Paper: PMC9024020
Source: Rummagene, which extracts columns of genes from supplementary tables. Genes are given as human symbols even where the study used another organism, and not in the table's order.

Column: sj-docx-1-jdr-10.1177_00220345211049984.docx-0-Affected_Gene
Caption: sj-docx-1-jdr-10.1177_00220345211049984 – Supplemental material for Periodontitis Risk Variants at SIGLEC5 Impair ERG and MAFB Binding  Click here for additional data file
Genes (8): ZNF813 SHANK1 SIGLEC14 CD33 NDUFA3 SYT5 SIGLEC5 ZNF787

Column: sj-docx-1-jdr-10.1177_00220345211049984.docx-1-Affected_Gene
Caption: sj-docx-1-jdr-10.1177_00220345211049984 – Supplemental material for Periodontitis Risk Variants at SIGLEC5 Impair ERG and MAFB Binding  Click here for additional data file
Genes (10): ZNF416 NDUFA3 B4GALNT1 SIGLEC14 ZNF480 PSMB6 ZNF784 SIGLEC5 SHBG EMC6
